Source: Rummagene, which extracts columns of genes from supplementary tables. Genes are given as human symbols even where the study used another organism, and not in the table's order.

Genes (13): ZNF281 SPIC SPI1 POU4F1 PRDM9 ZBTB7B MEF2C PBX2 IKZF1 ZBTB7C ZNF384 MEIS1 MEIS2
Column: peerj-12-17139-s003.xlsx-Sheet1-Transcription_factors

Paper: PMC10959103
